Paper: PMC12178900
Source: Rummagene, which extracts columns of genes from supplementary tables. Genes are given as human symbols even where the study used another organism, and not in the table's order.

Column: Image1.pdf-4-Unnamed_0; Image1.pdf-4-Unnamed_3; Image1.pdf-5-Unnamed_0; Image1.pdf-5-Unnamed_3
Genes (6): HAVCR2, CD44, LAG3, CTLA4, SELL, CD69
